Paper: PMC8505401
Source: Rummagene, which extracts columns of genes from supplementary tables. Genes are given as human symbols even where the study used another organism, and not in the table's order.

Column: 41419_2021_4225_MOESM4_ESM.doc-1-Downregulated_gene_RNA-seq_fold_change_2
Caption: (PDOX) glioma mouse model was established and two human GBM cell lines from patients (N**1**)  Supplementary materials
Genes (18): MMP3, NDC80, TNFRSF11B, NCAPG, H2BC14, THBS1, CCL2, COL1A2, H1-5, RRM2, DPP4, CHN1, XRCC2, ID1, FAM111B, ANKRD30B, IL7R, SGK1

Column: 41419_2021_4225_MOESM4_ESM.doc-1-Downregulated_protein_QMS_fold_change_2
Caption: (PDOX) glioma mouse model was established and two human GBM cell lines from patients (N**1**)  Supplementary materials
Genes (10): MKI67, TMPO, G6PD, THBS1, PRC1, RCC2, TNS3, PPP1R10, LDHA, PBK
